Gene lists read by software from the paper's tables and supplementary files (Rummagene). Names were converted to human gene symbols, whatever the organism studied; row order is not kept.

Genes (13): CLU, TGFB3, BCL2, HSD3B1, ESR1, MAPK3, ESR2, PGR, MAPK1, CYP19A1, TNF, DDIT3, FOS
Column: APJCP-25-2077.nxml-Table_1-Genes_interacting_with_OP_NP_BPA_HPTE

Genes (23): CASP3, S100A6, LEP, HNF1A, SLC2A2, PDX1, RETN, OGDH, ADIPOQ, CDK2, RPN2, S100G, GCK, SNAP25, SLC31A1, CCND1, LDHA, NOS2, ALPL, PRL, MARCKS, IL1A, OXT
Column: APJCP-25-2077.nxml-Table_1-Genes_interacting_with_OP_NP_HPTE

Genes (24): BAX, THRA, AR, LTF, HSD11B1, IGF1, INHBB, INHA, C3, STAT5A, AHR, IGFBP5, NR1I2, NCOA1, CYP11A1, GNRH1, NR1I3, HDAC2, TFF1, ENO2, CCN5, PPARA, IL1B, TMTC4
Column: APJCP-25-2077.nxml-Table_1-Genes_interacting_with_NP_BPA_HPTE

Genes (62): OGDH, MAPK3, CASP3, INHBB, PGR, STAT5A, TGFB3, GNRH1, FSHB, LDHA, IL1A, C3, S100G, CCND1, LEP, AHR, OXT, NCOA1, HNF1A, IGFBP5, NR1I2, MAPK1, CDK2, FOS, SLC2A2, CYP11A1, CCN5, PDX1, ESR2, ENO2, SNAP25, SLC31A1, TNF, ALPL, MARCKS, CYP19A1, BAX, DDIT3, BCL2, TMTC4, CLU, NOS2, NR1I3, TFF1, RPN2, HSD3B1, PPARA, S100A6, HDAC2, INHA, IL1B, IGF1, MAP2K1, LTF, THRA, HSD11B1, AR, ESR1, RETN, GCK, PRL, ADIPOQ
Column: APJCP-25-2077.nxml-Table_2-Gene_annotation

Paper: PMC11382847
